Paper: PMC11096310 (part 2 of 3)
Source: Rummagene, which extracts columns of genes from supplementary tables. Genes are given as human symbols even where the study used another organism, and not in the table's order.

Column: 41598_2024_61777_MOESM1_ESM.xlsx-starbase-geneName; 41598_2024_61777_MOESM1_ESM.xlsx-summarized_data-starbase
Genes (2140): AASDHPPT ABAT ABCA1 ABCA12 ABCC5 ABCD3 ABHD10 ABHD2 ABHD4 ABI2 ABTB1 ACAD8 ACAT1 ACBD5 ACCS ACO1 ACOT13 ACTR1A ACTR6 ACVR2A ACVR2B ACVRL1 ADAM19 ADAM9 ADARB1 ADGRE5 ADGRG2 ADIPOR1 ADNP ADORA2A ADPGK ADRB1 AEBP2 AFDN AFG2A AFG2B AFTPH AGGF1 AGO2 AGO4 AGPAT5 AHCTF1 AHCYL2 AHSG AIDA AIF1L AIRIM AJUBA AK2 AKAP12 AKAP5 AKAP7 AKIRIN1 AKR1C2 AKR7A2 AKT1S1 ALCAM ALDH1A1 ALDH9A1 ALG6 ALG9 ALPP ALX1 AMER1 AMOTL1 AMPD3 AMTN ANGEL1 ANKFY1 ANKMY2 ANKRD12 ANKRD27 ANKRD33B ANKRD34A ANKRD46 ANKRD49 ANKS1A ANP32E ANXA1 ANXA4 AP1AR AP1S3 AP3M1 AP4S1 AP5M1 APAF1 APBB2 APH1A APH1B APOB APOC1 APPBP2 APPL1 AQP4 ARCN1 AREL1 ARF6 ARFGAP3 ARFIP1 ARFRP1 ARHGAP19 ARHGAP24 ARHGAP29 ARHGAP31 ARHGAP32 ARHGAP5 ARHGEF10 ARHGEF12 ARHGEF26 ARHGEF3 ARHGEF37 ARHGEF39 ARHGEF7 ARID2 ARID3B ARID4A ARIH2 ARL1 ARL14EP ARL4D ARL5A ARL6IP1 ARL8B ARMC10 ARMC8 ARMCX1 ARMCX2 ARMCX3 ARMCX5 ARNT ARNT2 ARPP19 ARRDC3 ARSD ASAP1 ASAP2 ASB6 ASCC3 ASF1A ATAD1 ATAD2B ATF7 ATG14 ATG2A ATG5 ATM ATMIN ATOSA ATP10D ATP11A ATP11B ATP11C ATP2B1 ATP2B4 ATP5IF1 ATP5MC1 ATP5MG ATP6V0E1 ATP6V1A ATP6V1C1 ATP9A ATPAF1 ATXN10 ATXN3 ATXN7L3B AZIN1 B3GALNT1 B4GALT5 B4GAT1 BACE1 BACH1 BAHD1 BAMBI BARX2 BAZ2A BCAS1 BCAT1 BCL10 BCL11A BCL11B BCL2 BCL7A BCLAF1 BECN1 BICRAL BIRC5 BIVM BLTP3A BLTP3B BLZF1 BMF BMPR2 BMS1 BNIP1 BNIP2 BNIP5 BORA BPNT2 BPTF BRD1 BRD10 BRD2 BRI3 BRIX1 BRMS1L BRPF3 BRWD1 BRWD3 BSDC1 BTBD3 BTBD7 BTBD9 BTG2 BTLA BTRC C17orf75 C19orf53 C1QTNF1 C1orf21 C1orf216 C1orf226 C21orf91 C3orf70 C7 C8orf33 C9orf40 CAB39 CABLES1 CACNA1G CACNB2 CACNG1 CADM1 CADM2 CALCB CALD1 CALU CAMK2D CAMKK2 CAMKMT CAMSAP1 CAMSAP2 CAMTA1 CAPN2 CAPRIN1 CASKIN1 CASP2 CASP8 CAST CASTOR1 CBFB CBL CBLL1 CBX4 CCDC102B CCDC120 CCDC14 CCDC142 CCDC170 CCDC34 CCDC47 CCDC77 CCDC9B CCL1 CCL20 CCL22 CCN1 CCND2 CCNG1 CCNT2 CCPG1 CCR6 CCR7 CCSAP CCSER2 CCT5 CD164 CD226 CD2AP CD46 CD47 CD59 CD69 CDC25A CDC42BPA CDC42EP3 CDC42SE1 CDC50A CDC73 CDCA7 CDCA8 CDK14 CDK18 CDK2AP1 CDK6 CDKN2AIP CDKN2B CDON CDR2L CDS2 CELF5 CENPN CENPP CENPQ CEP57L1 CEP83 CEP85 CEP97 CERK CERS2 CERT1 CFAP97 CFH CFHR1 CFL2 CGN CHCHD4 CHD1L CHD6 CHD7 CHD9 CHIC1 CHM CHMP4C CHUK CIRSR CKAP2 CKS1B CLCC1 CLCN4 CLDN1 CLDND1 CLIC2 CLIC5 CLINT1 CLIP1 CLIP2 CLIP4 CLNS1A CLSTN2 CLTRN CMBL CMPK1 CMTM6 CNIH4 CNN3 CNNM2 CNOT1 CNOT6 CNOT6L CNOT8 CNOT9 CNPY4 COL10A1 COL12A1 COL24A1 COL3A1 COL4A1 COL4A5 COMMD8 COPS4 COPS7A COQ9 CORO1C COTL1 COX20 COX6A1 CPEB3 CPT2 CRAMP1 CREB1 CREB3L2 CREB5 CREBL2 CREBRF CRIM1 CRKL CROT CRTC3 CRY2 CRYBG2 CRYL1 CRYZ CRYZL1 CSNK2A1 CSRNP2 CSRNP3 CSTB CTCF CTDSP2 CTIF CTNNA1 CTR9 CTSB CTSC CUX1 CXCL10 CXCL5 CYB561D1 CYB5D1 CYBC1 CYBRD1 CYP1B1 CYP27B1 CYP2U1 CYP3A5 DAG1 DARS2 DAZL DBNDD1 DCAF10 DCAF11 DCAF7 DCN DCP1A DCTN1 DCTN4 DCUN1D3 DCUN1D4 DDAH1 DDHD2 DDI2 DDX1 DDX17 DDX52 DDX55 DDX60L DEGS1 DENND10 DENND11 DENND1B DENND2B DESI2 DGKB DGKH DHCR24 DHX33 DICER1 DIMT1 DIP2B DIPK2A DKK3 DLC1 DLG1 DLG3 DLG5 DLX2 DMAC2 DNAAF4 DNAJA1 DNAJA2 DNAJA4 DNAJB12 DNAJB14 DNAJB6 DNAJB9 DNAJC15 DNAJC16 DNAJC19 DNAJC27 DNAJC5 DNAJC6 DNASE1L1 DNM1L DNM2 DNMT3B DNTTIP1 DORIP1 DPP8 DPYSL2 DRAM2 DRC8 DSC2 DSG1 DST DSTN DTWD2 DUSP10 DUSP16 DUSP5 DUSP8 DUT DVL3 DYNC1LI1 DYNC2H1 DYNLT3 DYRK2 DZIP1 E2F2 E2F3 E2F6 E2F7 EBF3 ECI2 EDARADD EDRF1 EEF1A1 EFNA1 EFR3A EGLN1 EGR3 EHD1 EID1 EIF1AX EIF2A EIF2AK3 EIF4B EIF4E3 EIF4EBP2 EIF4G1 EIF5 EIF5A ELAVL1 ELF2 ELL2 ELOVL4 ELOVL7 ELP1 EN2 ENAH ENDOD1 ENPP1 ENPP4 EP400 EPAS1 EPB41L4A EPB41L5 EPDR1 EPHA4 EPM2AIP1 EPS15 ERBB3 ERBB4 ERG ERGIC1 ERI1 ERLIN1 ERP44 ESR1 ESYT2 ETNK1 ETS1 ETV1 EXOC4 EXOC5 EXOSC1 EXPH5 EXTL3 EZH1 FAABTP FAF2 FAM107B FAM114A2 FAM120AOS FAM124A FAM133A FAM13A FAM156A FAM156B FAM168B FAM20B FAM217B FAM220A FAM234B FAM3C FAM47E-STBD1 FAM50B FAM53C FAM76B FANCI FANCM FASLG FAT4 FBLN1 FBN1 FBXL17 FBXL2 FBXL20 FBXO11 FBXO28 FBXO33 FBXO46 FCHO2 FERMT2 FGD4 FGF1 FGF5 FGFRL1 FHDC1 FHIP1A FHIP2A FIGN FIRRM FKBP14 FKBP5 FKTN FLI1 FLNB FLOT2 FMC1-LUC7L2 FMNL2 FMR1 FNBP1 FNDC1 FNIP1 FNIP2 FOXK1 FOXK2 FOXM1 FOXN2 FOXO1 FOXO3 FOXP1 FOXP2 FRS2 FSD1L FSTL1 FUBP3 FXN FXR1 FYCO1 FZD4 FZD6 G2E3 G3BP1 G3BP2 GAB1 GABPB1 GABRG2 GALNT12 GALNT2 GALNT4 GALNT7 GAPVD1 GARRE1 GASK1B GATAD2B GBP1 GBP3 GCC2 GCNT2 GCOM1 GDAP1 GET1 GFI1 GFM1 GFM2 GID4 GIMAP1-GIMAP5 GIMAP5 GINS1 GIT2 GJA1 GK5 GLCCI1 GLCE GLIS2 GLS GLYR1 GMFB GNA12 GNAI3 GNB4 GNG12 GNPDA1 GNS GOLGA3 GOLGA4 GOLGB1 GOLM2 GOPC GOT1 GPAT3 GPATCH2 GPATCH2L GPC4 GPCPD1 GPD1L GPD2 GPR107 GPR158 GPR180 GPRASP2 GPRASP3 GRAMD2B GRB10 GRB2 GREB1 GRHL2 GRK3 GRPEL2 GRSF1 GSE1 GSS GSTCD GTF2H1 GTF2I GTF3C4 GTPBP1 GXYLT1 GXYLT2 H3-3B H4C9 HAP1 HAS3 HAUS3 HAUS6 HAX1 HBP1 HBS1L HDAC9 HDDC3 HDLBP HEBP2 HECTD1 HECW2 HERPUD2 HGF HGSNAT HIBCH HIC2 HIF1AN HIPK1 HIPK3 HK2 HLA-DQA1 HMCES HMGB2 HMGB3 HMGCR HMGCS2 HMGN1 HNMT HNRNPA2B1 HNRNPA3 HNRNPF HNRNPH1 HNRNPK HNRNPLL HNRNPU HOMER1 HOXA9 HPCAL1 HPSE2 HS2ST1 HS3ST3B1 HSD17B12 HSD17B4 HSDL1 HSDL2 HSPA12A HSPA13 HSPA4L HSPA8 HSPBAP1 HSPH1 HTATIP2 HTN1 HYAL3 HYCC2 ID4 IDH1 IDH3A IDS IER3IP1 IFFO2 IFIT2 IFIT5 IFT25 IFT38 IFT81 IGF1R IGF2BP1 IGF2BP3 IGFBP3 IGHMBP2 IHH IKBIP IKBKG IKZF2 IL10 IL12A IL17RD IL1B IL1RAP IL6R IL6ST ILF2 ILF3 IMP3 ING3 INO80D INPP4A INSR INTS14 INTS3 INTS6 IP6K1 IPCEF1 IPO11 IPO5 IPO9 IPPK IQCH IQGAP1 IRAK1BP1 IREB2 IRF2BPL ITFG2 ITGA1 ITGA2 ITGAM ITGB1BP1 ITGB8 ITIH1 ITPKC ITPR1 ITPRID2 ITPRIPL2 ITSN2 JADE1 JADE3 JAG1 JAK2 JCAD JMJD1C JMY JPH1 JPT2 KANK1 KANK2 KANSL3 KAT6A KAT6B KAZN KBTBD4 KBTBD6 KBTBD7 KBTBD8 KCNAB2 KCNG3 KCNJ2 KCTD12 KCTD20 KDM1B KDM3B KDM4B KDM5A KDM5B KDM7A KHDC1 KHDC1L KHNYN KIAA0319L KIAA0753 KIAA1549 KIAA2013 KIF3B KLF12 KLF3 KLF5 KLF6 KLF8 KLF9 KLHL15 KLHL20 KLHL42 KLHL5 KLHL8 KMT2A KMT2D KMT5A KPNA4 KPNA6 KRABD3 KRIT1 KRT80 L2HGDH LAMA5 LANCL1 LARP1 LARP1B LARP4 LAT2 LATS1 LBR LCA5 LCLAT1 LCOR LCORL LEAP2 LEMD3 LEPR LETM1 LGALSL LGR6 LHFPL2 LIFR LIMA1 LIN28B LIN7C LITAF LMBR1 LMNB1 LMO3 LNPEP LNX2 LONP2 LONRF1 LONRF2 LOXL2 LPGAT1 LPIN1 LPIN3 LPP LRP11 LRP6 LRR1 LRRC20 LRRC47 LRRC57 LRRC58 LRRC8B LSM3 LSM4 LTBP1 LTN1 LTV1 LUC7L2 LUM LUZP1 LYPD3 LYPD6 LYRM1 LYRM2 LYRM7 LYSMD4 LYST LZTFL1 MAL2 MALT1 MAML1 MAMLD1 MAN1A1 MAN1A2 MAP1B MAP2 MAP2K3 MAP2K7 MAP3K1 MAP3K20 MAP3K21 MAP3K4 MAP3K8 MAP4K3 MAP7D2 MAPK1 MAPK10 MAPK14 MAPK1IP1L MAPRE1 MARCKSL1 MARS2 MAST4 MATCAP2 MATN2 MATR3 MAX MBL2 MBLAC2 MBNL1 MBNL3 MBOAT7 MBP MBTD1 MBTPS2 MCAM MCC MCM10 MCMBP MCTP2 MCU MDN1 MEAK7 MECP2 MED12L MED13 MED21 MED28 MED9 MEDAG MEF2A MEF2C MEGF9 MEIS1 MEIS2 MELK MERTK METTL16 METTL21A METTL3 MFAP1 MFAP3 MFAP3L MFAP4 MGAT4A MGME1 MIA3 MIB1 MICALL1 MICOS10 MICU3 MID1IP1 MIDEAS MIEF1 MIER3 MIGA1 MINDY2 MINDY3 MINPP1 MIPOL1 MKLN1 MKNK2 MKRN1 MKX MLLT6 MLPH MMP16 MOAP1 MOB1B MOB3B MOB4 MON2 MORC3 MORC4 MORF4L2 MOSMO MOXD1 MPHOSPH10 MPPED2 MPRIP MRFAP1 MRI1 MRM2 MRPL30 MRPL49 MRPL9 MRPS10 MRPS11 MRPS22 MRPS25 MSH2 MSI1 MSL1 MSL3 MSMO1 MSX1 MTA2 MTAP MTBP MTF1 MTHFD2 MTMR1 MTMR12 MTMR9 MTPAP MTPN MTRF1 MTRR MVD MXD1 MXRA7 MYBL1 MYEF2 MYH9 MYO10 MYO1E MYO3A MYO6 MYSM1 MYT1L N4BP2L1 NAA16 NAA30 NAA40 NAA50 NAAA NABP1 NAMPT NAP1L3 NAP1L5 NAPB NAPEPLD NAV1 NBEA NCAPD3 NCOA2 NCOA3 NCOA4 NCSTN NDN NECTIN1 NECTIN3 NEDD4 NEK1 NEK7 NELL2 NEMP1 NEO1 NETO2 NEXMIF NF2 NFAM1 NFAT5 NFATC2IP NFE2L1 NFIA NFIB NFKB1 NHS NIN NINL NIPAL1 NIPAL2 NIPBL NIPSNAP2 NKAPD1 NKIRAS1 NKIRAS2 NMNAT1 NOMO1 NOMO2 NOMO3 NOS1AP NPAS3 NPTN NR2C1 NR2C2 NR2E1 NR5A2 NRCAM NRF1 NRIP1 NSD2 NSD3 NSUN2 NT5C3A NT5DC3 NT5E NUAK2 NUDT21 NUP42 NUP58 NUSAP1 OAZ2 OBI1 OCIAD1 OGA OGT OLA1 OLFM3 OLR1 ONECUT2 OPA1 OSBPL11 OSBPL3 OSGIN2 OSTC OSTM1 OTUD3 OTUD4 OTUD7B OTULIN OXNAD1 OXTR P3H2 P4HA1 PACC1 PAFAH1B1 PAG1 PAIP2 PAIP2B PALM2AKAP2 PALS1 PAN3 PANK3 PAPSS1 PAPSS2 PAQR3 PAQR5 PARM1 PAX9 PBRM1 PCBP1 PCBP2 PCDH10 PCDH18 PCDHA1 PCDHA10 PCDHA11 PCDHA12 PCDHA13 PCDHA2 PCDHA3 PCDHA4 PCDHA5 PCDHA6 PCDHA7 PCDHA8 PCDHA9 PCDHAC1 PCDHAC2 PCED1B PCGF3 PCGF5 PCMT1 PCNA PCNX4 PCOLCE2 PCSK6 PDCD4 PDCD6 PDE3A PDE4A PDE4B PDE4D PDE7A PDHA1 PDIK1L PDLIM5 PDP2 PDS5B PDXK PDZD2 PEAK1 PEAR1 PEF1 PELI1 PELI2 PER2 PEX19 PFKFB2 PFKM PGAM1 PGAP4 PGAP6 PGM1 PGM2 PGM2L1 PGM5 PGRMC1 PGRMC2 PHACTR2 PHAX PHC3 PHF13 PHF14 PHF20 PHF20L1 PHF3 PHF6 PHLDA1 PHLPP2 PHTF2 PI15 PI4K2B PIAS3 PID1 PIF1 PIGG PIGN PIGX PIK3C2A PIK3C2B PIK3CA PIK3R1 PIK3R3 PIK3R4 PIKFYVE PIP4P2 PIP5K1B PITHD1 PITPNA PITX2 PJA2 PKD2 PKIB PKN2 PKNOX1 PKP1 PKP4 PLAG1 PLCB1 PLD1 PLEKHA1 PLEKHA2 PLEKHA3 PLEKHA8 PLEKHB2 PLEKHG2 PLEKHG3 PLEKHH1 PLEKHM1 PLPP6 PLSCR1 PLSCR4 PLXDC2 PM20D2 PMEPA1 PNMA2 PNPLA8 PNRC2 POC1B-GALNT4 POGLUT3 POLDIP3 POLE3 POLI POLR1D POLR1F POLR2M POLR3B POM121 POM121C POPDC1 POU4F1 PPARA PPARD PPAT PPIA PPID PPIF PPIG PPM1H PPM1L PPP1CB PPP1CC PPP1R3B PPP1R3D PPP1R8 PPP2R1B PPP2R5E PPP3CA PPP4R3B PRDM11 PRDX3 PREPL PRKAA1 PRKAA2 PRKAB2 PRKAG2 PRKCA PRKCE PRKRA PRMT2 PRP4K PRPF3 PRPF39 PRPSAP2 PRR5L PRRC1 PRRC2B PRRG1 PRRG4 PRRX1 PRXL2A PSAT1 PSD3 PSMB5 PSMD12 PSME3 PSRC1 PTAR1 PTBP3 PTCD3 PTGES3 PTGFRN PTK2 PTPDC1 PTPN11 PTPN13 PTPN14 PTPN4 PTPN9 PTPRB PTPRG PTPRJ PTPRU PURA PURB PURG PVR PWWP2A PYCR3 PYROXD1 QKI QRICH1 QSER1 RAB10 RAB11A RAB11FIP2 RAB11FIP5 RAB14 RAB15 RAB21 RAB22A RAB23 RAB2B RAB36 RAB3GAP2 RAB5B RAB6A RAB6C RAB6D RAB8A RABGEF1 RABIF RABL3 RAC1 RAD21 RAD51AP1 RAD51B RAD51D RAF1 RALA RALB RALGAPA1 RALGAPB RALGPS2 RAN RAP2A RAPGEF6 RAPH1 RASA1 RASA2 RASAL2 RASEF RASGRP1 RASSF3 RASSF8 RAVER2 RBCK1 RBFOX2 RBM12B RBM15B RBM22 RBM27 RBM33 RBMS1 RBMS3 RBPJ RBSN RCBTB1 RCC2 RCCD1 RCN1 RCOR1 RCOR3 RDH11 RDX RECK REEP1 REEP5 RELCH REPS1 RERG RESF1 RET REV1 RFFL RFLNA RFX7 RGCC RGS1 RGS4 RHOB RIC8B RIMOC1 RIOK1 RIOX2 RIT1 RLIG1 RMND5A RNASE4 RNASEL RNF103 RNF11 RNF111 RNF128 RNF138 RNF144A RNF185 RNF2 RNF217 RNF24 RNF38 RNF41 RNF6 RNFT1 ROR1 RP2 RPA2 RPAP3 RPIA RPL15 RPL31 RPL7 RPRD1A RPS23 RPS6KA3 RPS6KA5 RPS6KB1 RSAD2 RSBN1 RSRC2 RTF1 RTKN2 RTL10 RTL8B RTN4 RUNDC1 RUNDC3B RUNX1 RYBP S100A10 S1PR3 SACM1L SACS SALL3 SAMD10 SAMD3 SAMD8 SAMD9 SAR1A SASH1 SASS6 SATB1 SAV1 SC5D SCAF11 SCARB2 SCD SCD5 SCLT1 SCML2 SCP2 SCRN1 SCYL3 SDC3 SDE2 SDHAF3 SDHC SDHD SEC22A SEC23A SEC24C SEC61B SEC63 SECISBP2L SEL1L SELENOI SELENOT SEMA3A SENP1 SEPTIN10 SEPTIN11 SEPTIN8 SERAC1 SERBP1 SERF1A SERF1B SERINC1 SERP1 SERPINB5 SERPINI1 SERTAD2 SESN1 SESN3 SESTD1 SET SETD1B SETD6 SETX SFT2D1 SGCB SGK3 SGMS1 SGO1 SGO2 SGTB SH3BGRL SH3BGRL2 SH3D19 SH3GL2 SH3GLB1 SH3PXD2A SH3PXD2B SH3RF1 SH3RF3 SHISAL1 SHMT2 SHROOM2 SHTN1 SIK2 SIKE1 SINHCAF SIPA1L2 SIRAL1 SKI SKP2 SLBP SLC10A7 SLC11A2 SLC12A2 SLC12A6 SLC16A10 SLC16A2 SLC16A6 SLC16A7 SLC17A5 SLC18B1 SLC1A1 SLC1A4 SLC22A15 SLC22A23 SLC25A25 SLC25A44 SLC26A2 SLC2A12 SLC2A13 SLC2A4RG SLC31A1 SLC31A2 SLC33A1 SLC35D4 SLC35F5 SLC35F6 SLC36A1 SLC37A3 SLC38A1 SLC38A2 SLC39A14 SLC39A9 SLC40A1 SLC46A3 SLC47A1 SLC5A3 SLC66A3 SLC6A14 SLC71A1 SLC71A2 SLC7A1 SLC7A11 SLC7A6 SLC7A6OS SLC9A2 SLC9A6 SLCO4A1 SLF2 SLITRK1 SLK SLMAP SLU7 SMAD2 SMAD7 SMAP2 SMARCC1 SMARCD1 SMARCE1 SMC1A SMC2 SMG1 SMIM14 SMOC1 SNAP29 SNAPIN SNED1 SNIP1 SNRK SNRPD1 SNRPD3 SNTB1 SNTB2 SNX1 SNX11 SNX27 SNX29 SNX30 SNX4 SOAT1 SOCS4 SOCS5 SOCS6 SOCS7 SOD2 SORBS2 SORL1 SOS2 SOWAHC SOX12 SOX4 SOX5 SOX6 SOX7 SOX9 SP1 SP140L SPART SPATA2 SPIDR SPIN1 SPINT1 SPOCK1 SPON1 SPPL3 SPRED1 SPRED2 SPRING1 SPRY1 SPRY2 SPRY4 SPTLC2 SPTSSA SPTSSB SPTY2D1 SQSTM1 SRCIN1 SRI SRPK1 SRPK2 SRPRA SRRM1 SRSF11 SRSF12 SRSF2 SRSF3 SRSF6 SSTR1 SSU72 SSX2IP ST3GAL1 ST6GAL1 ST6GALNAC6 STAG2 STAMBP STARD13 STAT2 STAT3 STAU2 STBD1 STC1 STEAP2 STIM2 STK24 STK3 STK35 STK36 STK38L STK4 STK40 STOML1 STRADA STRADB STRBP STRN STX3 STX7 STXBP5 STYK1 SUDS3 SULF1 SUMO3 SUSD6 SUV39H2 SUZ12 SYDE2 SYNGAP1 SYNJ2 SYNJ2BP SYPL1 SYT14 TAB2 TAB3 TACC1 TADA2A TADA2B TAF1 TAF5 TAF5L TAF8 TANC1 TAOK1 TAP2 TASOR2 TATDN2 TBC1D13 TBC1D15 TBC1D17 TBC1D2 TBC1D2B TBC1D31 TBC1D4 TBC1D5 TBK1 TBL1XR1 TBPL1 TBX2 TBX3 TC2N TCAIM TCEAL3 TCEAL5 TCF20 TCF3 TCF4 TCTA TDP2 TEAD1 TENT4A TENT5A TENT5C TESK2 TET1 TET2 TEX15 TEX261 TEX35 TFAP2C TFB2M TFDP1 TGFA TGFB2 TGFBI TGFBR1 TGFBR2 TGFBR3 TGOLN2 THAP10 THAP12 THAP5 THAP6 THBD THBS1 THBS2 THOC7 THRB THTPA TIAM1 TIE1 TIMCC TIMP3 TJAP1 TK2 TLCD5 TLN2 TLR4 TMC7 TMCC1 TMED10 TMED4 TMED7 TMEM106B TMEM135 TMEM14A TMEM170A TMEM184C TMEM245 TMEM248 TMEM263 TMEM33 TMEM38B TMEM50B TMEM68 TMEM80 TMPO TMTC1 TMTC3 TMTC4 TNFAIP3 TNFRSF10B TNFRSF10D TNFRSF11B TNFRSF19 TNKS TNKS2 TNPO1 TNRC6A TNRC6B TNS1 TNS3 TOB1 TOMM34 TOMM6 TOMM70 TOP2A TOPORS TOR1AIP2 TOX4 TP53BP2 TP53INP1 TP63 TPBG TPCN2 TPM3 TPP1 TPPP3 TPRG1L TRAF5 TRAK1 TRAK2 TRAM1 TRAPPC10 TRAPPC13 TRAPPC2 TRAPPC8 TRIM11 TRIM2 TRIM25 TRIM33 TRIM59 TRIM9 TRIP11 TRMT10A TRMT5 TRMT6 TRMT61A TRPM7 TRPS1 TRUB1 TSC1 TSEN2 TSHZ1 TSNAX TSPAN12 TSPAN13 TSPAN2 TSPAN3 TSPAN31 TSPO TSPYL4 TSTD2 TTC39C TTC8 TTC9 TTF2 TTL TUBGCP3 TUFT1 TULP4 TWF1 TXNDC5 TXNIP TXNL4A TYW3 UAP1 UAP1L1 UBA6 UBE2A UBE2D1 UBE2D3 UBE2E1 UBE2K UBE2O UBE2W UBE2Z UBE3A UBE3C UBE4A UBFD1 UBL3 UBN1 UBN2 UBR3 UBTF UHMK1 UNG UNKL UPRT URM1 USF3 USO1 USP22 USP24 USP28 USP38 USP40 USP45 USP46 USP47 USP53 USP7 UST UTP14C UTP15 UTRN VAMP7 VANGL1 VASH1 VASH2 VCF1 VCL VDAC1 VENTX VHL VIM VMAC VMP1 VOPP1 VPS26A VPS33A VPS35L VPS36 VPS4B VPS52 VRK3 VSNL1 VTA1 WAC WARS2 WASF2 WBP2 WDFY1 WDR26 WDR3 WDR44 WDR48 WDR55 WDR5B WDR7 WNT5A WSB1 WWC2 WWP1 WWP2 WWTR1 XKR6 XPO1 XPO4 XRN1 XXYLT1 YAP1 YEATS4 YIPF5 YKT6 YOD1 YTHDF3 YWHAZ ZBED6 ZBED8 ZBTB11 ZBTB18 ZBTB21 ZBTB24 ZBTB34 ZBTB35 ZBTB38 ZBTB39 ZBTB41 ZBTB44 ZBTB9 ZC3H11A ZC3HAV1 ZCCHC10 ZCCHC2 ZCCHC3 ZDHHC13 ZDHHC17 ZDHHC9 ZEB2 ZFHX3 ZFHX4 ZFP1 ZFP14 ZFP36L1 ZFP36L2 ZFP69B ZFTA ZFYVE16 ZFYVE9 ZHX1 ZIC5 ZKSCAN2 ZKSCAN5 ZKSCAN8 ZMIZ1 ZMYM1 ZMYND11 ZNF10 ZNF100 ZNF112 ZNF12 ZNF148 ZNF184 ZNF189 ZNF200 ZNF207 ZNF211 ZNF217 ZNF28 ZNF280B ZNF280C ZNF280D ZNF326 ZNF33B ZNF35 ZNF367 ZNF431 ZNF445 ZNF449 ZNF462 ZNF510 ZNF530 ZNF554 ZNF566 ZNF568 ZNF576 ZNF592 ZNF595 ZNF605 ZNF609 ZNF621 ZNF654 ZNF655 ZNF678 ZNF680 ZNF695 ZNF704 ZNF708 ZNF709 ZNF74 ZNF770 ZNF776 ZNF83 ZNF84 ZNHIT6 ZRANB1 ZRANB2 ZSCAN20 ZSCAN25 ZSWIM6 ZXDA ZZEF1

Column: 41598_2024_61777_MOESM1_ESM.xlsx-sepsis-Gene; 41598_2024_61777_MOESM1_ESM.xlsx-summarized_data-The_sepsis_genome
Genes (1332): A2M AACS AAK1 ABCA12 ABCB1 ABCC11 ABCC8 ABCF1 ABO ABRAXAS2 ACAD8 ACAT1 ACCS ACE ACE2 ACHE ACKR1 ACKR2 ACKR3 ACKR5 ACOD1 ACOT8 ACP3 ACR ACSL1 ACSL4 ACSM3 ACSS2 ACTA1 ACTB ACTG2 ADA ADAM10 ADAM15 ADAM17 ADAMTS13 ADAR ADCY10 ADGRE2 ADIPOQ ADM ADM2 ADORA2A ADORA2B ADRA1A ADRA2A ADRA2B ADRB2 ADRB3 AFP AGER AGRP AGT AGTR1 AGTR2 AGTRAP AHSA1 AHSG AIF1 AIM2 AIMP2 AK2 AK3 AKR1B1 AKT1 ALAS1 ALB ALDH2 ALK ALOX12 ALOX12B ALOX15 ALOXE3 ALPL AMBP AMH AMPD1 AMPD2 ANGPT1 ANGPT2 ANO1 ANP32B AOAH APC APCS APLN APOA1 APOB APOC1 APOL1 APOM APRT AQP1 AQP2 AQP3 AQP4 AQP5 AQP8 AQP9 ARCN1 ARG1 ARG2 ARHGEF5 ARHGEF7 ARIH1 ARRB2 ARSA ARTN ASCC1 ASPG ASS1 ATF3 ATG16L1 ATG5 ATG7 ATP2A1 ATP2A2 ATP5F1A ATP6V0A1 ATP6V0A2 ATP6V0A4 ATP7A ATXN3 ATXN7 AVP AZI2 AZU1 B2M BAAT BAD BAX BBC3 BCAP31 BCAR1 BCHE BCKDHA BCL2 BCL6 BDNF BECN1 BLNK BLVRA BPI BPIFA2 BRCA1 BRS3 BTBD8 BTK BTLA BUB1 BYSL C1QTNF1 C1QTNF3 C3 C3AR1 C5 C5AR1 C5AR2 C6 CADM1 CALCA CALCRL CALML3 CALR CAMK1 CAMKK2 CAMP CARS1 CASP1 CASP12 CASP3 CASP4 CASP5 CASP6 CASP8 CASP9 CAST CAT CAV1 CBLL2 CBS CCK CCL1 CCL11 CCL2 CCL20 CCL4 CCL5 CCN1 CCN2 CCND1 CCR2 CCR5 CD14 CD163 CD177 CD19 CD22 CD24 CD247 CD27 CD274 CD28 CD2AP CD300LB CD300LF CD34 CD38 CD3D CD40 CD40LG CD44 CD46 CD59 CD5L CD68 CD69 CD74 CD79A CD79B CD80 CD86 CDH5 CDK15 CDK16 CDK9 CDKN1A CDKN1C CEACAM1 CEBPB CEBPD CETN1 CETP CFAP97 CFB CFH CFLAR CGA CHD7 CHI3L1 CHIT1 CHRFAM7A CHRM3 CHRNA4 CHRNA7 CILK1 CIRBP CIRSR CISH CLDN5 CLEC1B CLEC4D CLEC7A CLOCK CMTM7 CNR1 CNR2 COL18A1 COLEC11 COMP CORO1A CORO7 COTL1 COX5B COX8A CP CPB1 CPB2 CPN1 CR1 CRADD CRBN CREB1 CREBBP CRH CRIP2 CRISPLD2 CRK CRMP1 CRP CS CSE1L CSF2 CSF3 CSRP2 CSRP3 CST3 CSTB CTCF CTCFL CTH CTLA4 CTNNB1 CTNND1 CTSB CTSG CTSZ CX3CR1 CXCL1 CXCL10 CXCL12 CXCL2 CXCL8 CXCR1 CXCR2 CXCR4 CXCR6 CYBA CYBB CYBC1 CYP1A1 CYP1A2 CYP2C8 CYP2E1 CYP2J2 CYP4F22 CYP4F3 CYTL1 DAPK2 DCLRE1C DCTN4 DCXR DDAH1 DDAH2 DDT DECR1 DEFA1 DEFA1B DEFB1 DEFB4A DEFB4B DENR DHCR24 DHX9 DIO1 DLC1 DLD DLG4 DLL1 DNALI1 DNASE1 DNM1L DNMT1 DOCK8 DOK3 DPP4 DPYD DPYS DUSP1 DUSP22 DUSP3 DUSP6 DYM EBI3 ECD ECE1 ECI1 EDA EDIL3 EDN1 EDN3 EDNRA EDNRB EFHD2 EGF EGLN1 EGR1 EHMT1 EIF2AK2 EIF2B5 EIF2S1 EIF3B EIF4E EIF4EBP1 ELANE ELAVL2 ELK3 ELK4 ENG ENO2 ENTPD1 EP300 EPHA2 EPHB2 EPO ERBB4 ERN1 ESM1 ESR2 ESRRB ETNK1 ETS2 EWSR1 EXTL3 EZH2 F10 F11 F13A1 F2 F2R F2RL1 F2RL3 F3 F5 F7 F8 F9 FABP3 FABP4 FAM20C FARP2 FAS FASLG FASN FBXO3 FBXO32 FCAR FCGR1A FCGR2A FCGR2B FCGR3A FCGR3B FCMR FCN1 FCN2 FER FERMT3 FGA FGB FGF21 FGFR1 FH FLI1 FLII FLNA FLT3 FN1 FOS FOSB FOSL2 FOXD3 FOXM1 FOXO1 FOXO3 FOXP3 FPR1 FPR2 FST FTH1 FUNDC1 FUT4 FYN FZD4 G6PC3 G6PD GABPA GAL GALNS GALT GAPDH GAS6 GAST GATA3 GBP2 GC GCA GCG GDE1 GDF15 GDNF GEM GFAP GFER GH1 GHR GHRL GHSR GIP GIT2 GJA1 GJA4 GJA5 GLP1R GLRA3 GLRX2 GLUL GNE GORASP1 GOSR1 GP6 GPR15 GPR151 GPR174 GPR18 GPR42 GPR55 GPRC6A GPT GPX3 GPX4 GRAP2 GRIN1 GRIN2A GRIN2B GRK2 GRK5 GRP GRPR GSDMD GSK3B GSN GSR GSTO1 GTF2H1 GZMB GZMK GZMM H4C1 H4C11 H4C12 H4C13 H4C14 H4C15 H4C2 H4C3 H4C4 H4C5 H4C6 H4C8 H4C9 HABP2 HAMP HAVCR1 HAVCR2 HBB HCAR2 HCRT HCST HDAC2 HDAC4 HDAC5 HDAC6 HDAC8 HDLBP HEBP1 HIF1A HIPK2 HLA-B HLA-DRA HMGA1 HMGA2 HMGB1 HMGCR HMOX1 HOXD13 HP HPRT1 HPSE HPX HRG HRH1 HSD11B2 HSH2D HSP90AA1 HSP90B1 HSPA12B HSPA14 HSPA1A HSPA1B HSPA4 HSPA5 HSPB1 HSPD1 HSPE1 HTRA2 HYOU1 IAPP ICAM1 IDE IDO1 IFI27 IFIT3 IFNA1 IFNA13 IFNA2 IFNAR1 IFNAR2 IFNB1 IFNG IFT122 IGF1 IGFBP6 IGFBP7 IGLL1 IKZF1 IL10 IL10RA IL11 IL12B IL12RB1 IL13 IL15 IL16 IL17A IL17C IL17D IL17RA IL18 IL18RAP IL19 IL1A IL1B IL1R2 IL1RN IL2 IL21 IL22 IL22RA2 IL23A IL23R IL24 IL26 IL27 IL2RA IL2RG IL3 IL31 IL32 IL33 IL33R IL34 IL36A IL37 IL38 IL3RA IL4 IL4R IL5 IL6 IL6ST IL7 IL7R IL9 IPMK IRAK1 IRAK3 IRAK4 IREB2 IRF1 IRF3 IRF6 IRGM IRS1 ISG20 ISYNA1 ITGA2B ITGA3 ITGAL ITGAM ITGAX ITGB1 ITGB2 ITGB3 ITGB4 ITGB5 ITPR3 ITSN1 JAG1 JAK2 JAM3 JUN JUNB JUND KAT5 KAT8 KCNJ5 KCNJ8 KCNMA1 KDM5A KDM6B KDR KEAP1 KHDRBS1 KIR3DL1 KIR3DS1 KL KLF2 KLF4 KLKB1 KLRC1 KNG1 KPNA1 KRT18 LAG3 LAMC2 LAMP1 LAT2 LBP LCN2 LDLR LEP LGALS1 LGALS3 LGR5 LGR6 LIG4 LILRA6 LILRB2 LILRB3 LIM2 LIPC LIPE LIPN LMOD1 LOC102725035 LOC107987462 LPA LPAR2 LPAR3 LPP LRPAP1 LRPPRC LRRC8A LRRCC1 LRRK2 LTA LTB4R LTF LY6E LY96 MAGEC3 MAP1LC3B MAP2K3 MAP3K14 MAP3K8 MAPK1 MAPK14 MAPK3 MAPK8 MAPKAP1 MAPKAPK5 MARCHF10 MARCKSL1 MARCO MARK2 MAS1 MASP1 MASP2 MAT1A MB MBD2 MBL2 MBTPS1 MC1R MCEMP1 MCL1 MDK MDM2 MEFV MFAP1 MFGE8 MFN2 MFSD2A MGLL MICU1 MIEF1 MIF MINDY4 MMEL1 MMP1 MMP13 MMP14 MMP16 MMP2 MMP3 MMP8 MMP9 MMUT MNX1 MOK MPHOSPH6 MPO MPST MPZ MRC1 MRGPRX1 MRGPRX3 MRGPRX4 MSC MSMB MSN MST1 MT-CO1 MT-CO2 MT-CYB MT2A MTA3 MTFMT MTHFR MTOR MTTP MUC2 MUL1 MYC MYD88 MYDGF MYH11 MYLK MYLK3 NAA25 NAAA NAMPT NAP1L1 NAPRT NAPSA NBEAL2 NCAM1 NCF1 NCF2 NCF4 NCKAP1 NDUFA2 NDUFB8 NDUFS3 NDUFS7 NEDD4 NFATC3 NFE2 NFE2L2 NFKB1 NFKB2 NHS NID1 NIPAL4 NLRP1 NLRP3 NLRX1 NMI NOD1 NOD2 NOP53 NOS1 NOS2 NOS3 NOTCH1 NOX1 NOX4 NPPB NPPC NPR3 NQO1 NR1H3 NR1H4 NR1I2 NR1I3 NR3C1 NR3C2 NR4A1 NR4A2 NRG1 NRK NRP1 NRTN NT5E NTN1 NTS NUP62 OCLN OLFM4 OPN1LW OR10A4 OR2AG1 ORM1 OTC OXER1 P2RX1 P2RX2 P2RX3 P2RX4 P2RX5 P2RX6 P2RX7 P2RY1 P2RY11 P2RY12 P2RY2 PADI4 PAEP PAGR1 PANX1 PARK7 PARP1 PAWR PBK PBX3 PC PCSK1 PCSK7 PCSK9 PDCD1 PDCD1LG2 PDCD4 PDE2A PDE4B PDE4D PDPN PENK PERCC1 PF4 PFKFB3 PGM3 PICK1 PIGF PIK3CA PIK3CB PIK3CD PIK3CG PIK3R1 PIN1 PINK1 PITX3 PKD1 PKM PLA2G10 PLA2G15 PLA2G1B PLA2G2A PLA2G4A PLA2G6 PLA2G7 PLAC8 PLAT PLAU PLAUR PLB1 PLCG1 PLD1 PLEC PLEKHO1 PLG PLTP PLXNB1 PNOC PNPLA2 POLA1 POLDIP2 POMC PON1 POR POU2F1 PPAN PPAN-P2RY11 PPARA PPARD PPARG PPARGC1A PPARGC1B PPIA PPIG PPM1D PPP1R14A PPP1R1A PPP1R7 PPP6R2 PPP6R3 PRDM1 PRDX1 PRDX2 PRDX3 PRF1 PRG4 PRH1 PRH2 PRKAA1 PRKAA2 PRKAB1 PRKACG PRKCA PRKCB PRKCD PRKCQ PRKN PROC PROCR PROM1 PROS1 PRPH2 PRRT2 PSAP PSMD10 PSME3 PSPH PSPN PTEN PTGR2 PTGS2 PTH PTK2B PTMA PTPA PTPN1 PTPN11 PTPRC PTPRH PTX3 PUF60 PVR PYGM QPCT RAB11A RAB1A RAC1 RAG1 RAG2 RALBP1 RAMP1 RAMP2 RASGRP1 RBP4 RCAN1 REG1A REL RELA RELB REN RET RETN RFC1 RIDA RIPK1 RIPK3 RMDN1 RMDN2 RMDN3 RNASE1 RNF19A ROS1 RPL17 RPL17-C18orf32 RPL4 RPL9 RPS6KA3 RPS6KB1 RPTOR RRBP1 RRS1 RTL1 RXRA RYR1 RYR2 S100A1 S100A12 S100A8 S100A9 S100B S1PR1 S1PR2 S1PR3 SAA1 SAA2 SAMD9 SAR1B SARM1 SAV1 SCG2 SCGB1A1 SCLT1 SCN10A SCN1A SDC1 SDF4 SDR9C7 SDS SEA SELE SELENOP SELENOS SELL SELP SELPLG SEMA3C SEMA3D SEMA6A SENP1 SENP6 SEPTIN1 SERPINA1 SERPINC1 SERPINE1 SERPINF1 SERPING1 SETBP1 SETD2 SETMAR SFRP1 SFTPA1 SFTPA2 SFTPB SFTPD SGMS2 SGSM3 SGTA SH2D1A SH3BP4 SIGLEC9 SIGMAR1 SIRT1 SIRT2 SIRT3 SIRT5 SIRT6 SIT1 SLBP SLC11A1 SLC15A1 SLC16A10 SLC16A2 SLC18B1 SLC20A2 SLC22A1 SLC25A10 SLC25A37 SLC26A3 SLC2A1 SLC2A4 SLC38A2 SLC39A14 SLC39A8 SLC52A2 SLC5A1 SLC5A2 SLC5A4 SLC7A2 SLC9A6 SLCO1B3 SLPI SMAD2 SMAD3 SMC4 SMOX SMPD1 SMS SNCA SOAT1 SOCS1 SOCS2 SOCS3 SOD1 SOD2 SOD3 SOST SOX10 SPATA2 SPATS2L SPHK1 SPI1 SPN SPOCK1 SPP1 SPRY1 SPTLC3 SQSTM1 SSRP1 SST SSTR1 SSTR4 STAB1 STAM2 STAT1 STAT3 STIM1 STING1 STIP1 STK38 STS STXBP3 SUFU SUGT1 SULF1 SULT1E1 SULT2B1 SYBU SYK SYNCRIP SYP SYS1 SYT1 SYVN1 TAB3 TAC1 TACR1 TAGAP TAPBP TAT TAX1BP3 TBPL1 TCF21 TCF3 TCHP TCIRG1 TEAD4 TEK TENT5C TERF2 TERT TFAM TFDP1 TFF2 TFPI TFPI2 TFRC TGFB1 TGFBI TGFBR2 TGM1 TH THBD THBS1 THPO TICAM1 TIMD4 TIMP1 TIMP2 TINAGL1 TIPE1 TIRAP TLK1 TLR1 TLR2 TLR3 TLR4 TLR5 TLR6 TLR7 TLR8 TLR9 TLX2 TM7SF2 TMED3 TMED5 TMPRSS11D TMSB4X TNC TNF TNFAIP8 TNFRSF11A TNFRSF11B TNFRSF12A TNFRSF13B TNFRSF13C TNFRSF1A TNFRSF6B TNFSF10 TNFSF13 TNFSF13B TNIP3 TNK1 TNNI3 TNPO1 TOLLIP TOP1 TOP2A TP53 TRAF3IP2 TRAF6 TREM1 TREML1 TRIM22 TRIM69 TRMO TRPM2 TRPM4 TRPM7 TRPV1 TRPV4 TRPV5 TSC2 TSC22D3 TSLP TSPO TST TUG1 TXN TXNIP TYK2 UBA1 UBAC1 UBASH3A UBASH3B UCHL1 UCP1 UCP2 UGT1A1 ULK1 UPP1 UQCRFS1 UROD UTRN UVRAG VCAM1 VDR VEGFA VIM VIP VLDLR VOPP1 VPS13A VPS51 VTN VWF WAS WASL WDR26 WIPF1 WNK1 WNT5A XBP1 XDH XPO1 XPR1 XRN1 YBX1 YWHAZ YY1 ZAP70 ZC3H12A ZDHHC6 ZFP1 ZFP36 ZGLP1 ZNF580 ZNFX1
